Source: Rummagene, which extracts columns of genes from supplementary tables. Genes are given as human symbols even where the study used another organism, and not in the table's order.

Genes (5): DNMBP RPL7 B2M GAPDH ACTB
Column: peerj-06-5631-s003.docx-0-Group_identifier_Gene; peerj-06-5631-s003.docx-1-Group_identifier_Gene; peerj-06-5631-s003.docx-2-Group_identifier_Gene; peerj-06-5631-s003.docx-3-Group_identifier_Gene
Caption: stable gene (Fig. 4B). The estimation of intra- and inter-group variations was also obtained (**Table S1**)  NormFinder analysis estimates of intra and intergroup variations  Click here for additional data file

Paper: PMC6151123
